Paper: PMC12638358
Gene lists read by software from the paper's tables and supplementary files (Rummagene). Names were converted to human gene symbols, whatever the organism studied; row order is not kept.

Column: 11030_2024_11075_MOESM2_ESM.xlsx-Superpred-_SearchResults-83_Overlapped_genes
Genes (83): FAAH FFAR4 PIK3CD GUSB CFTR THRA PIK3R1 HSD17B10 TRIM24 HTR2C BLM MAOA MIF ALOX12 CHUK AOC3 SLC6A5 ADRB1 PRCP PDGFRB TOP2A KCNA5 PTGS1 NR1I2 CLK4 HDAC5 GPR6 NTRK3 APEX1 PIK3CB NFKB1 SERPINE1 SCN3A DUSP3 STAT1 FPR1 GPR17 C5AR1 RORB PSMB1 SCD KDM4C GRK5 SCN2A NR3C2 SCN4A MAP2K2 CTSD GPBAR1 SLC2A1 KLF5 MAPK1 HDAC2 ADAM10 KDM1A NTSR2 PTPN2 CHRM2 CHRM4 TTR RPS6KA3 GRIA2 PDE3A TLR4 ADORA1 CNR1 TFPI GRIN1 CSNK2B CNR2 SAE1 HIF1A HSP90AB1 CDC25C NFE2L2 QRFPR CACNA1B RXFP1 TDP1 CCR1 GLRA1 FPR2 HSP90AA1
